Paper: PMC8361881
Source: Rummagene, which extracts columns of genes from supplementary tables. Genes are given as human symbols even where the study used another organism, and not in the table's order.

Column: 13059_2021_2439_MOESM2_ESM.xlsx-Sup_table_1_NMD_isoform_pairs-gene_id
Caption: identified NMD-sensitive and NMD-insensitive transcripts providing evidence for a particular splicing event (Additional file **2**)  Additional file 2. Supplemental table 1
Genes (1823): A2M AACS AAGAB AAMDC AAMP AARSD1 AATF ABCB6 ABCB8 ABCD3 ABCD4 ABCF3 ABHD10 ABHD14A ABHD16A ABHD3 ABHD4 ABRAXAS1 ACAA1 ACACA ACAD8 ACADS ACADSB ACAT1 ACER3 ACIN1 ACOT2 ACOT8 ACOX1 ACP2 ACSF3 ACSM3 ACSS2 ACTR10 ACYP1 ADAM22 ADAMTS16 ADARB1 ADCK1 ADD1 ADD3 ADGRE2 ADGRE5 ADGRG6 ADH5 ADSL AFAP1 AFG2B AFMID AGA AGAP3 AGFG2 AGTPBP1 AHCYL1 AHI1 AHSA1 AIMP2 AK1 AK2 AK3 AK8 AK9 AKAP1 AKAP13 AKAP17A AKAP8 AKIP1 AKT2 ALDH3A1 ALDH3A2 ALDH7A1 ALG13 ALG14 ALG3 ALG5 ALKBH1 ALS2 ANAPC7 ANGEL2 ANK2 ANKHD1 ANKLE2 ANKMY2 ANKRD10 ANKRD11 ANKS3 ANLN ANO10 ANO6 ANP32E ANXA11 ANXA4 AP1B1 AP1G1 AP1G2 AP2A2 AP3M1 AP3S2 AP4B1 APEH APOL2 APOO APRT APTX AQR ARAP1 ARFGAP1 ARFGAP3 ARFIP2 ARGLU1 ARHGAP17 ARHGEF2 ARHGEF7 ARIH2 ARL1 ARL13B ARMC10 ARMC9 ARRB2 ARSK ASB8 ASCC1 ASPH ATAD1 ATAD2B ATAD3B ATE1 ATF2 ATG12 ATG13 ATG16L1 ATG4B ATG4D ATP13A3 ATP2C1 ATP5ME ATP5PB ATP6V0B ATP6V0D1 ATP6V1D ATP9B ATPAF2 ATPSCKMT ATXN7L2 AUH AURKA AURKB AVL9 AXIN1 AXL AZI2 BABAM1 BAG1 BAIAP2 BANP BAZ1B BBLN BBOF1 BCAP29 BCAR3 BCAS2 BCAS3 BCKDK BCL2L1 BCL2L11 BCL2L13 BCLAF1 BDH1 BECN1 BET1 BIN1 BIRC5 BLMH BMP1 BMS1 BOD1 BOD1L1 BPGM BPHL BPNT2 BPTF BRAF BRAP BRD7 BRD8 BRMS1L BRSK1 BTBD1 BTG3 BTRC BUB1B BUD31 C18orf21 C1orf52 C22orf23 C2CD2L C4BPB C5orf34 C9orf85 CAAP1 CABIN1 CALCOCO2 CALD1 CALU CAMKK1 CAMTA1 CAPN15 CAPN7 CAPRIN2 CARD8 CARHSP1 CARM1 CARNMT1 CARS1 CARS2 CASK CASP4 CASP6 CASP8AP2 CASP9 CAT CBFB CBR4 CC2D1A CC2D1B CCAR1 CCDC125 CCDC138 CCDC18 CCDC191 CCDC25 CCDC88A CCDC91 CCDC93 CCM2 CCNB1IP1 CCNH CCNL1 CCP110 CCT2 CCZ1 CD109 CD44 CD47 CD55 CD59 CDC16 CDC25C CDC37L1 CDC42 CDC42BPA CDC45 CDC7 CDCA3 CDCA7 CDK12 CDK18 CDK5 CDK5RAP1 CDK5RAP2 CDK7 CDRT4 CELF2 CENPL CENPS-CORT CENPU CEP135 CEP162 CEP164 CEP20 CEP290 CEP57L1 CEP63 CEP78 CEP95 CEPT1 CERT1 CFAP69 CFDP1 CGREF1 CHCHD6 CHCHD7 CHEK2 CHIC1 CHKA CHMP2B CHN1 CHP1 CHURC1 CIMAP3 CIRBP CIZ1 CLK2 CLK4 CLOCK CLSPN CLTA CLTB CMC1 CNN2 CNOT1 CNOT2 CNPY3 CNTLN COA1 COBL COG2 COG4 COG6 COMMD4 COP1 COPB2 COPS2 COPS3 COPZ2 COQ3 COQ4 COQ5 CORO6 COX11 CPA4 CPAP CPLANE1 CPNE1 CPNE3 CPS1 CRTC1 CRTC2 CRYZL1 CS CSE1L CSGALNACT1 CSNK1D CSNK1G1 CSNK1G3 CSPP1 CTNNAL1 CTPS1 CTPS2 CWC25 CWF19L2 CYB5R1 CYB5R4 CYBC1 CYP20A1 CYP39A1 CYP4V2 CYP51A1 CYRIB DAGLB DALRD3 DAP3 DARS1 DAW1 DAZAP1 DBF4B DCAF10 DCAF11 DCAF6 DCAF8 DCAKD DCLRE1C DCP1B DCP2 DCPH1 DCPS DCTN2 DCTN3 DCUN1D4 DDAH2 DDB2 DDHD2 DDIAS DDX11 DDX17 DDX19B DDX23 DDX42 DDX46 DDX49 DDX50 DDX52 DDX60 DDX60L DEAF1 DEF8 DEK DELE1 DENND4A DENND5A DENND5B DEPDC1 DEPDC1B DERL2 DESI2 DFFB DGKA DGKD DGKE DGKI DGUOK DHPS DHRS7 DIAPH1 DIAPH3 DIS3L2 DKC1 DLG1 DMKN DMTF1 DNA2 DNAH14 DNAJB6 DNAJC10 DNAJC2 DNAJC5 DNAJC7 DNAJC8 DNAJC9 DNER DNM1L DOCK7 DOCK9 DONSON DPCD DPH5 DPH7 DPM1 DPP9 DRAM2 DRC4 DRC8 DRG1 DROSHA DTNBP1 DTWD1 DTYMK DUSP22 DUT DYM DYNC1I2 DYNC1LI2 DYNC2I1 DYRK4 EAF2 EBAG9 ECHDC1 ECT2 EDC3 EDEM1 EDEM2 EEF1B2 EFCAB7 EFEMP1 EFNA1 EFTUD2 EGFL7 EHBP1L1 EHMT2 EIF2B3 EIF2B5 EIF2D EIF2S2 EIF3A EIF3I EIF3L EIF4A2 EIF4B EIF4E EIF4G3 ELL2 ELMO2 ELOVL1 ELP3 EMC1 EMC2 EMC3 EMP3 ENAH ENDOG ENO3 EPGN EPS15L1 EPS8L2 ERBB3 ERBIN ERCC1 ERCC6L2 ERI1 ERMP1 ESCO2 ESD ESYT2 ETFA ETHE1 EVL EWSR1 EXO1 EXOC6 EXOC7 EXOSC10 EXOSC7 EXOSC8 EYA3 EZH2 F3 FAAH2 FAHD2A FAHD2B FAM107B FAM114A2 FAM13B FAM149B1 FAM171A2 FAM204A FAM219B FAM227B FAM3A FAM81A FANCC FANCL FARS2 FARSB FASTK FASTKD1 FASTKD4 FBXL12 FBXO22 FBXO3 FBXO36 FBXO38 FBXW4 FBXW8 FCGRT FDXR FER FERRY3 FEZ2 FGD4 FGFR1 FGFR1OP2 FGGY FHL2 FIBP FKBP10 FKBP7 FKTN FLOT1 FLOT2 FLYWCH2 FMNL3 FNBP1L FNBP4 FOSL2 FOXM1 FOXP2 FOXRED1 FRA10AC1 FRMD8 FSTL3 FTSJ3 FUBP3 FYTTD1 G2E3 G6PC3 G6PD GABARAPL1 GABRA3 GALE GALK2 GALM GALNT11 GALT GARS1 GAS2L3 GAS6 GATAD1 GCFC2 GDA GDPD5 GET3 GFM1 GFM2 GFUS GGCT GGCX GID8 GIN1 GINS3 GKAP1 GLB1 GLE1 GLOD4 GLRB GLS GLT8D1 GMDS GMPPA GMPR2 GNB1 GNL2 GNPAT GNPNAT1 GOLGA2 GOLGA4 GOLGB1 GOLM2 GOLPH3 GORASP2 GOSR2 GOT1 GPATCH8 GPCPD1 GPKOW GPN2 GPR157 GPX4 GRAMD1A GRIPAP1 GRN GRTP1 GSS GSTM4 GTF3A GTPBP1 GTPBP2 GTPBP8 GUF1 GUK1 GUSB HABP4 HACD1 HACD2 HADHA HAPLN3 HAUS2 HAUS6 HBS1L HDAC8 HDDC2 HDGF HDIP1 HEBP2 HECTD3 HERC4 HIBCH HIF1A HIKESHI HINFP HJURP HKDC1 HM13 HMBOX1 HMGCS1 HMMR HMOX2 HNRNPA1 HNRNPA3 HNRNPC HNRNPD HNRNPDL HNRNPH1 HNRNPH3 HNRNPLL HOOK1 HPS1 HPS5 HRAS HSDL2 HSF1 HSPA4L HUWE1 HYI IARS1 ICA1 ICE2 IDE IDUA IFI27L1 IFNAR1 IFNAR2 IFT27 IFT52 IFT74 IFT81 IGF2BP1 IGSF3 IK IKBKE IL4R IL6ST ILKAP IMMP1L IMPA1 IMPA2 IMPDH1 IMPDH2 INF2 ING3 ING4 ING5 INPP5K INTS10 INTS11 INTS12 INTS4 INVS IP6K2 IPO9 IQCB1 IQCH IQCK IRF1 IRF3 ISOC2 ITCH ITFG1 ITGA3 ITGA6 ITGB1 ITGB3BP ITGB5 ITPRID2 ITSN1 IVNS1ABP JMJD1C JMJD6 KANSL1L KANSL2 KANSL3 KARS1 KATNB1 KCMF1 KCNK6 KCNQ4 KCTD20 KDM4A KDM5B KDSR KIAA0586 KIAA0753 KIF13A KIF13B KIF20A KIF21A KIF22 KIF4A KIF9 KIFC3 KIN KITLG KLC1 KLF6 KLHDC3 KLHDC4 KMT5B KPNA1 KPNA4 KRI1 KYNU L2HGDH L3MBTL2 LAMB1 LANCL1 LAP3 LARP1B LARP4 LARS2 LAS1L LCORL LDLR LETMD1 LGMN LIAS LIFR LIG1 LIMCH1 LIN7B LIN9 LITAF LMAN2L LMBRD1 LMLN LPCAT3 LPIN1 LPL LRIG2 LRP5 LRP8 LRPPRC LRR1 LRRC28 LRRC40 LRRC46 LRRC8B LRRCC1 LRRFIP1 LRRFIP2 LSM8 LTAP1 LTBR LUC7L LUC7L3 LYRM4 MACF1 MAEA MAGOHB MAN2A1 MAN2B2 MANBA MAP2K3 MAP2K4 MAP2K5 MAP3K4 MAP3K7 MAP4K2 MAPDA MAPK9 MAPKAPK5 MARCHF5 MARCHF7 MARCHF8 MARCOL MARK2 MARS1 MAST1 MBD2 MBD4 MBIP MBTPS1 MCCC1 MCEE MCM3 MCM8 MCOLN3 MCU MECR MED1 MED16 MEIS1 MELK MEMO1 MET METAP1 METAP1D METTL16 METTL25B METTL26 METTL3 MFAP5 MFF MFSD12 MGAT5B MGST2 MIA3 MICOS10 MICU2 MIGA1 MIMS1 MINAR1 MINDY3 MINK1 MINPP1 MIPEP MIPOL1 MISO1 MITD1 MKI67 MKS1 MLF1 MLKL MLLT10 MMS19 MMUT MOK MORF4L2 MOSPD1 MPC1 MPDZ MPHOSPH8 MPI MPRIP MPV17 MPZL1 MRM2 MRNIP MRPL1 MRPL20 MRPL22 MRPL23 MRPL42 MRPL45 MRPL47 MRPL48 MRPL52 MRPL58 MRPS27 MRPS35 MRPS5 MRPS6 MRRF MSH5 MSL3 MSLN MST1R MTA3 MTAP MTARC2 MTCL1 MTERF3 MTERF4 MTHFD1 MTHFD1L MTHFSD MTIF2 MTM1 MTMR1 MTMR14 MTO1 MTRF1 MTRR MVK MYNN MYO19 MYO1B MYOF MYPN NAA15 NAA25 NABP1 NADK NAGPA NARS2 NASP NAT9 NBEAL1 NBPF9 NCAPD3 NCAPG NCAPG2 NCBP1 NCK1 NCOA2 NCSTN NDC1 NDC80 NDE1 NDRG1 NDRG2 NDUFA10 NDUFA5 NDUFAF1 NDUFAF5 NDUFAF6 NDUFAF7 NDUFS4 NECAP2 NEIL3 NEK3 NELFA NEMF NFKB1 NFU1 NFX1 NFXL1 NGLY1 NIBAN2 NID2 NIPA2 NKTR NME1 NMRAL1 NNT NOC3L NOL10 NOL8 NOM1 NOP16 NOP58 NOSIP NOXA1 NOXRED1 NPAT NPEPPS NPHP4 NPL NPLOC4 NPRL3 NPTN NQO1 NRDC NRIP3 NSD1 NSD2 NSFL1C NSMCE1 NSMCE2 NSMCE4A NSMF NSRP1 NSUN2 NSUN5 NT5C2 NT5C3B NT5DC1 NT5E NTPCR NUB1 NUBPL NUDCD3 NUDT13 NUDT7 NUDT9 NUMA1 NUP107 NUP133 NUP153 NUP155 NUP35 NUP42 NUP54 NUP58 NUP85 NUP88 NVL OASL OAT OBSCN OCA2 OCRL ODF2L OGA OGFOD1 OGT OPTN ORC5 OSBPL9 OSGEP OSTF1 OTUD5 OTUD6B OTUD7A OXCT1 OXSR1 P3H4 P4HA1 P4HA3 PABPC4 PACRGL PAFAH2 PALMD PAM PAM16 PAPOLA PARD3 PARN PARP8 PARPBP PATL1 PAXIP1 PBRM1 PC PCBD2 PCCA PCCB PCED1A PCGF6 PCID2 PCM1 PCMT1 PCSK4 PCYT2 PDCD10 PDCD11 PDCD2 PDCD6IP PDE8A PDE9A PDIA5 PDK1 PDLIM1 PDLIM7 PDXK PDZD11 PEA15 PEMT PEX1 PEX3 PEX5 PEX7 PFAS PFDN5 PFKFB2 PGPEP1 PHACTR4 PHF11 PHF20 PHF7 PHKB PHTF1 PHTF2 PIBF1 PICALM PIEZO2 PIGB PIGF PIGN PIGQ PIGT PIK3C3 PIKFYVE PIN1 PIP5K1A PITPNB PKP4 PLA2G15 PLA2G4A PLA2G6 PLAA PLAC8L1 PLCL2 PLD2 PLEK2 PLEKHA2 PLEKHM2 PLXNB1 PMM1 PMM2 PMPCB PMS1 POFUT1 POGLUT1 POLA1 POLB POLD1 POLD2 POLDIP3 POLG POLG2 POLL POLR1E POLR2E POLR3C POLR3H POMGNT1 POMZP3 POP5 POR POT1 PPA1 PPA2 PPARA PPHLN1 PPIE PPIL3 PPIP5K2 PPM1K PPP1CC PPP1R11 PPP1R12A PPP1R12B PPP1R21 PPP1R9A PPP2R1A PPP2R5C PPP3CC PPP4R1 PPP4R3A PQBP1 PRAF2 PRC1 PREP PRKAB1 PRKAG1 PRKCD PRKCI PRKCQ PRKD3 PRKRA PRMT1 PRMT2 PRMT3 PROS1 PROSER2 PRPF3 PRPF31 PRPF38B PRPF39 PRPF6 PRR11 PRR3 PRRC2C PSEN1 PSIP1 PSMC5 PSMD1 PSME4 PSMG2 PSPH PTBP1 PTBP2 PTCD2 PTCD3 PTGES PTGES3 PTGR2 PTPN11 PTPN12 PTPN2 PTPN3 PTPN4 PTPRN PUF60 PUM2 PWP1 PXK PXMP2 PXN PYGB PYROXD1 QARS1 QDPR QTRT1 QTRT2 R3HDM1 RAB12 RAB2A RAB34 RAB3GAP1 RAB5A RABEPK RABGAP1 RABL2A RABL2B RACGAP1 RAD1 RAD18 RAD51 RAD51AP1 RAD51C RAD54B RALY RANBP3 RANGRF RARS2 RBBP4 RBIS RBKS RBL1 RBM10 RBM14 RBM22 RBM23 RBM25 RBM3 RBM39 RBM6 RBMX RBPMS RCBTB1 RCC1 RDX RECQL5 REEP3 REEP4 RELL2 REPS1 REV1 REX1BD REXO5 RFC1 RFC2 RFC5 RFNG RFWD3 RFXANK RGS12 RHBDD2 RHEBL1 RHOD RHOT2 RIC8B RIF1 RIMKLB RIMOC1 RINT1 RIOK1 RIOK3 RIPK1 RMDN1 RMND1 RMP64 RNASEK RNF10 RNF121 RNF149 RNF2 RNFT1 RNPEP RPAIN RPE RPF2 RPL7L1 RPRD1A RPS2 RPS27 RPS6KB1 RPS6KB2 RPS9 RPUSD4 RRAGB RRM1 RRN3 RRP12 RRP15 RRP1B RRP7A RSBN1L RSF1 RSPRY1 RSRC2 RTCA RTF2 RUFY1 RUVBL1 RWDD1 RWDD2B RXRB RYK SAE1 SAFB SAFB2 SAGE1 SANBR SAP18 SARNP SARS2 SART3 SAT1 SAT2 SAXO6 SCAF4 SCFD1 SCLT1 SCYL1 SCYL2 SCYL3 SDHA SDHD SEC11A SEC13 SEC22B SEC23IP SEC24B SEC24D SEC61A2 SEC62 SEH1L SELENBP1 SEMA4F SENP1 SEPTIN10 SEPTIN2 SEPTIN9 SERF2 SERGEF SERPINB1 SESTD1 SETD4 SEZ6L2 SF1 SF3B1 SF3B3 SFXN2 SFXN4 SFXN5 SGCB SGCE SGO1 SH3GLB2 SH3KBP1 SH3RF1 SHISA5 SHLD2 SIRT1 SKA2 SLC12A3 SLC20A1 SLC22A5 SLC25A1 SLC25A12 SLC25A14 SLC25A24 SLC25A26 SLC25A39 SLC25A40 SLC25A42 SLC25A45 SLC29A2 SLC2A11 SLC2A8 SLC30A9 SLC35B3 SLC35D2 SLC37A3 SLC38A1 SLC38A2 SLC39A9 SLC3A2 SLC43A1 SLC5A6 SLC66A2 SLC66A3 SLC6A8 SLC6A9 SLC8B1 SLC9A8 SLCO4A1 SLF1 SLMAP SLTM SLU7 SLX9 SMAD2 SMAP1 SMARCC1 SMC1A SMC4 SMC5 SMC6 SMCHD1 SMG7 SMNDC1 SNAP23 SNAP25 SNF8 SNRNP70 SNRPA1 SNRPB SNRPG SNRPN SNTA1 SNTG2 SNU13 SNX1 SNX10 SNX13 SNX14 SNX17 SNX29 SNX6 SNX7 SOAT1 SON SORBS2 SORD SP100 SP140L SPART SPATA17 SPATS2 SPG7 SPIN1 SPINDOC SPRYD7 SPTAN1 SRBD1 SRD5A1 SRP54 SRP68 SRPK1 SRRM1 SRRT SRSF11 SRSF3 SRSF5 SRSF6 SRSF7 SSX2IP ST3GAL1 ST3GAL3 ST3GAL5 ST7L STAG1 STAMBPL1 STAT1 STAU1 STAU2 STIL STK11IP STK3 STK36 STK38 STK39 STK40 STN1 STOML1 STPG1 STRADA STRIP1 STRN3 STX16 STX2 STXBP1 STXBP5 SUCLG2 SUCO SUGCT SUGP2 SUMF1 SUPT16H SUPT20H SUPT5H SUPT6H SURF1 SURF6 SUZ12 SYCP2 SYNRG TAB3 TADA2A TAF15 TAF1B TAF1C TAF2 TAF6 TAMM41 TANGO2 TANK TAPBP TARBP1 TARS2 TASOR TASP1 TATDN1 TAX1BP1 TBC1D15 TBC1D22B TBC1D5 TBCEL TBL2 TBP TCERG1 TCF20 TCF25 TCFL5 TCOF1 TCTN1 TCTN2 TDP1 TDP2 TDRD9 TEP1 TERF1 TESC TESK1 TEX10 TEX30 TEX9 TFB1M TFE3 TFG TFPT TGDS THEM4 THNSL2 THOC5 THRAP3 THUMPD3 TIMCC TIMM17B TIMM50 TJAP1 TKFC TKT TLK1 TM2D1 TMBIM1 TMCO4 TMED3 TMEM11 TMEM131 TMEM14A TMEM161B TMEM165 TMEM179B TMEM18 TMEM214 TMEM219 TMEM234 TMEM237 TMEM38B TMEM39A TMEM41B TMEM45A TMEM50B TMEM62 TMEM68 TMX2 TMX3 TNFRSF1A TNPO3 TNRC6A TOM1 TOMM34 TOP1 TOP1MT TOP2B TOP3A TOP3B TOR1AIP2 TP53 TP53BP1 TPCN2 TPD52L2 TPR TPRA1 TPX2 TRA2A TRA2B TRAF3IP2 TRAFD1 TRAPPC10 TRAPPC4 TRAPPC8 TRIM3 TRIM33 TRIM37 TRIP12 TRIP4 TRIT1 TRMO TRMT13 TRMT6 TRNAU1AP TRNT1 TRPC4AP TSC1 TSEN2 TSLIG2 TSLIG3A TSNAX TSPO TSR1 TTC12 TTC13 TTC19 TTC21B TTC23 TTC27 TTC3 TTC33 TTC38 TTC7A TTC7B TTC9C TTL TUBG2 TUT7 TXNDC11 TXNL4A TXNRD1 TYW1 TYW3 UACA UBAC1 UBAC2 UBAP2 UBAP2L UBE2F UBE2G2 UBE2J2 UBE2V1 UBE3A UBE3C UBE3D UBLCP1 UBP1 UBR3 UBTF UBXN6 UCHL3 UCHL5 UEVLD UFC1 UGGT1 UGGT2 UGP2 UHRF2 UIMC1 UNC119B UPF3A UPK3B UPP1 UQCC1 UQCC2 UQCC6 UQCRC2 UROS USP10 USP15 USP24 USP25 USP37 USP39 USP47 USP48 USP7 USP8 UTP11 UTP18 UTP4 UTP6 UVRAG VAMP7 VAPB VCL VDAC2 VEGFA VEPH1 VEZF1 VEZT VHL VIPR2 VMA22 VPS13A VPS13B VPS33B VPS36 VPS41 VPS50 VPS51 VPS52 VPS53 VRK1 VRK3 VTI1B WARS1 WASHC2A WASHC2C WASHC3 WASHC4 WDR11 WDR19 WDR35 WDR36 WDR43 WDR44 WDR48 WDR70 WDR73 WDSUB1 WHAMM WNK1 WRNIP1 WSB1 XNDC1N XPA XPC XPNPEP1 XPNPEP3 XPO1 XPO6 XRCC5 YAF2 YARS1 YBEY YIF1A YIPF3 YIPF6 YLPM1 YPEL3 YTHDC1 ZC3H11A ZC3H7A ZDHHC7 ZFAND1 ZFAND2B ZFP69B ZFPL1 ZFR ZFX ZFYVE16 ZFYVE27 ZHX2 ZKSCAN1 ZKSCAN5 ZMPSTE24 ZMYM5 ZNF101 ZNF138 ZNF142 ZNF148 ZNF202 ZNF212 ZNF225 ZNF23 ZNF260 ZNF267 ZNF277 ZNF280D ZNF304 ZNF317 ZNF326 ZNF333 ZNF354A ZNF397 ZNF44 ZNF512 ZNF544 ZNF558 ZNF561 ZNF627 ZNF680 ZNF692 ZNF707 ZNF789 ZNG1A ZNG1E ZNHIT1 ZNHIT3 ZSWIM7 ZWILCH

Column: 13059_2021_2439_MOESM2_ESM.xlsx-Sup_table_1_NMD_isoform_pairs-gene_name
Caption: identified NMD-sensitive and NMD-insensitive transcripts providing evidence for a particular splicing event (Additional file **2**)  Additional file 2. Supplemental table 1
Genes (1817): A2M AACS AAGAB AAMDC AAMP AARSD1 AATF ABCB6 ABCB8 ABCD3 ABCD4 ABCF3 ABHD10 ABHD14A ABHD16A ABHD3 ABHD4 ABRAXAS1 ACAA1 ACACA ACAD8 ACADS ACADSB ACAT1 ACER3 ACIN1 ACOT2 ACOT8 ACOX1 ACP2 ACSF3 ACSM3 ACSS2 ACTR10 ACYP1 ADAM22 ADAMTS16 ADARB1 ADCK1 ADD1 ADD3 ADGRE2 ADGRE5 ADGRG6 ADH5 ADSL AFAP1 AFG2B AFMID AGA AGAP3 AGFG2 AGTPBP1 AHCYL1 AHI1 AHSA1 AIMP2 AK1 AK2 AK3 AK8 AK9 AKAP1 AKAP13 AKAP17A AKAP8 AKIP1 AKT2 ALDH3A1 ALDH3A2 ALDH7A1 ALG13 ALG14 ALG3 ALG5 ALKBH1 ALS2 ANAPC7 ANGEL2 ANK2 ANKHD1 ANKLE2 ANKMY2 ANKRD10 ANKRD11 ANKS3 ANLN ANO10 ANO6 ANP32E ANXA11 ANXA4 AP1B1 AP1G1 AP1G2 AP2A2 AP3M1 AP3S2 AP4B1 APEH APOL2 APOO APRT APTX AQR ARAP1 ARFGAP1 ARFGAP3 ARFIP2 ARGLU1 ARHGAP11B ARHGAP17 ARHGEF2 ARHGEF7 ARIH2 ARL1 ARL13B ARMC10 ARMC9 ARRB2 ARSK ASB8 ASCC1 ASPH ATAD1 ATAD2B ATAD3B ATE1 ATF2 ATG12 ATG13 ATG16L1 ATG4B ATG4D ATP13A3 ATP2C1 ATP5ME ATP5PB ATP6V0B ATP6V0D1 ATP6V1D ATP9B ATPAF2 ATPSCKMT ATXN7L2 AUH AURKA AURKB AVL9 AXIN1 AXL AZI2 BABAM1 BAG1 BAIAP2 BANP BAZ1B BBLN BBOF1 BCAP29 BCAR3 BCAS2 BCAS3 BCKDK BCL2L1 BCL2L11 BCL2L13 BCLAF1 BDH1 BECN1 BET1 BIN1 BIRC5 BLMH BMP1 BMS1 BOD1 BOD1L1 BPGM BPHL BPNT2 BPTF BRAF BRAP BRD7 BRD8 BRMS1L BRSK1 BTBD1 BTBD8 BTG3 BTRC BUB1B BUD31 C18orf21 C1orf52 C22orf23 C2CD2L C4BPB C5orf34 C9orf85 CAAP1 CABIN1 CALCOCO2 CALD1 CALU CAMKK1 CAMTA1 CAPN15 CAPN7 CAPRIN2 CARD8 CARHSP1 CARM1 CARNMT1 CARS1 CARS2 CASK CASP4 CASP6 CASP8AP2 CASP9 CAT CBFB CBR4 CC2D1A CC2D1B CCAR1 CCDC125 CCDC138 CCDC18 CCDC191 CCDC25 CCDC88A CCDC91 CCDC93 CCM2 CCNB1IP1 CCNH CCNL1 CCP110 CCT2 CCZ1 CD109 CD44 CD47 CD55 CD59 CDC16 CDC25C CDC37L1 CDC42 CDC42BPA CDC45 CDC7 CDCA3 CDCA7 CDK12 CDK18 CDK5 CDK5RAP1 CDK5RAP2 CDK7 CDRT4 CELF2 CENPL CENPS-CORT CENPU CEP135 CEP162 CEP164 CEP20 CEP290 CEP57L1 CEP63 CEP78 CEP95 CEPT1 CERT1 CFAP69 CFDP1 CGREF1 CHCHD6 CHCHD7 CHEK2 CHIC1 CHKA CHMP2B CHN1 CHP1 CHURC1 CIMAP3 CIRBP CIZ1 CLK2 CLK4 CLOCK CLSPN CLTA CLTB CMC1 CNN2 CNOT1 CNOT2 CNPY3 CNTLN COA1 COBL COG2 COG4 COG6 COMMD4 COP1 COPB2 COPS2 COPS3 COPZ2 COQ3 COQ4 COQ5 CORO6 COX11 CPA4 CPAP CPLANE1 CPNE1 CPNE3 CPS1 CRTC1 CRTC2 CRYZL1 CS CSE1L CSGALNACT1 CSNK1D CSNK1G1 CSNK1G3 CSPP1 CTNNAL1 CTPS1 CTPS2 CWC25 CWF19L2 CYB5R1 CYB5R4 CYBC1 CYP20A1 CYP39A1 CYP4V2 CYP51A1 CYRIB DAGLB DALRD3 DAP3 DARS1 DAW1 DAZAP1 DBF4B DCAF10 DCAF11 DCAF6 DCAF8 DCAKD DCLRE1C DCP1B DCP2 DCPH1 DCPS DCTN2 DCTN3 DCUN1D4 DDAH2 DDB2 DDHD2 DDIAS DDX11 DDX17 DDX19B DDX23 DDX42 DDX46 DDX49 DDX50 DDX52 DDX60 DDX60L DEAF1 DEF8 DEK DELE1 DENND4A DENND5A DENND5B DEPDC1 DEPDC1B DERL2 DESI2 DFFB DGKA DGKD DGKE DGKI DGUOK DHPS DHRS7 DIAPH1 DIAPH3 DIS3L2 DKC1 DLG1 DMKN DMTF1 DNA2 DNAH14 DNAJB6 DNAJC10 DNAJC2 DNAJC5 DNAJC7 DNAJC8 DNAJC9 DNER DNM1L DOCK7 DOCK9 DONSON DPCD DPH5 DPH7 DPM1 DPP9 DRAM2 DRC4 DRC8 DRG1 DROSHA DTNBP1 DTWD1 DTYMK DUSP22 DUT DYM DYNC1I2 DYNC1LI2 DYNC2I1 DYRK4 EAF2 EBAG9 ECHDC1 ECT2 EDC3 EDEM1 EDEM2 EEF1B2 EFCAB7 EFEMP1 EFNA1 EFTUD2 EGFL7 EHBP1L1 EHMT2 EIF2B3 EIF2B5 EIF2D EIF2S2 EIF3A EIF3I EIF3L EIF4A2 EIF4B EIF4E EIF4G3 ELL2 ELMO2 ELOVL1 ELP3 EMC1 EMC2 EMC3 EMP3 ENAH ENDOG ENO3 EPGN EPS15L1 EPS8L2 ERBB3 ERBIN ERCC1 ERCC6L2 ERI1 ERMP1 ESCO2 ESD ESYT2 ETFA ETHE1 EVL EWSR1 EXO1 EXOC6 EXOC7 EXOSC10 EXOSC7 EXOSC8 EYA3 EZH2 F3 FAAH2 FAHD2A FAHD2B FAM107B FAM114A2 FAM13B FAM149B1 FAM171A2 FAM204A FAM219B FAM227B FAM3A FAM81A FANCC FANCL FARS2 FARSB FASTK FASTKD1 FASTKD4 FBXL12 FBXO22 FBXO3 FBXO36 FBXO38 FBXW4 FBXW8 FCGRT FDXR FER FERRY3 FEZ2 FGD4 FGFR1 FGFR1OP2 FGGY FHL2 FIBP FKBP10 FKBP7 FKTN FLOT1 FLOT2 FLYWCH2 FMNL3 FNBP1L FNBP4 FOSL2 FOXM1 FOXP2 FOXRED1 FRA10AC1 FRMD8 FSTL3 FTSJ3 FUBP3 FYTTD1 G2E3 G6PC3 G6PD GABARAPL1 GABRA3 GALE GALK2 GALM GALNT11 GALT GAS2L3 GAS6 GATAD1 GCFC2 GDA GDPD5 GET3 GFM1 GFM2 GFUS GGCT GGCX GID8 GIN1 GINS3 GKAP1 GLB1 GLE1 GLOD4 GLRB GLS GLT8D1 GMDS GMPPA GMPR2 GNB1 GNL2 GNPAT GNPNAT1 GOLGA2 GOLGA4 GOLGB1 GOLM2 GOLPH3 GORASP2 GOSR2 GOT1 GPATCH8 GPCPD1 GPKOW GPN2 GPR157 GPX4 GRAMD1A GRIPAP1 GRN GRTP1 GSS GSTM4 GTF3A GTPBP1 GTPBP2 GTPBP8 GUF1 GUK1 GUSB HABP4 HACD1 HACD2 HADHA HAPLN3 HAUS2 HAUS6 HBS1L HDAC8 HDDC2 HDGF HDIP1 HEBP2 HECTD3 HERC4 HIBCH HIF1A HIKESHI HINFP HJURP HKDC1 HM13 HMBOX1 HMGCS1 HMMR HMOX2 HNRNPA1 HNRNPA3 HNRNPC HNRNPD HNRNPDL HNRNPH1 HNRNPH3 HNRNPLL HOOK1 HPS1 HPS5 HRAS HSDL2 HSF1 HSPA4L HUWE1 HYI IARS1 ICA1 ICE2 IDE IDUA IFI27L1 IFNAR1 IFNAR2 IFT27 IFT52 IFT74 IFT81 IGF2BP1 IGSF3 IK IKBKE IL4R IL6ST ILKAP IMMP1L IMPA1 IMPA2 IMPDH1 IMPDH2 INF2 ING3 ING4 ING5 INPP5K INTS10 INTS11 INTS12 INTS4 INVS IP6K2 IPO9 IQCB1 IQCH IQCK IRF1 IRF3 ISOC2 ITCH ITFG1 ITGA3 ITGA6 ITGB1 ITGB3BP ITGB5 ITPRID2 ITSN1 IVNS1ABP JMJD1C JMJD6 KANSL1L KANSL2 KANSL3 KARS1 KATNB1 KCMF1 KCNK6 KCNQ4 KCTD20 KDM4A KDM5B KDSR KIAA0586 KIAA0753 KIF13A KIF13B KIF20A KIF21A KIF22 KIF4A KIF9 KIFC3 KIN KITLG KLC1 KLF6 KLHDC3 KLHDC4 KMT5B KPNA1 KPNA4 KRI1 KYNU L2HGDH L3MBTL2 LAMB1 LANCL1 LAP3 LARP1B LARP4 LARS2 LAS1L LCORL LDLR LETMD1 LGMN LIAS LIFR LIG1 LIMCH1 LIN7B LIN9 LITAF LMAN2L LMBRD1 LMLN LPCAT3 LPIN1 LPL LRIG2 LRP5 LRP8 LRPPRC LRR1 LRRC28 LRRC40 LRRC46 LRRC8B LRRCC1 LRRFIP1 LRRFIP2 LSM8 LTAP1 LTBR LUC7L LUC7L3 LYRM4 MACF1 MAEA MAGOHB MAN2A1 MAN2B2 MANBA MAP2K3 MAP2K4 MAP2K5 MAP3K4 MAP3K7 MAP4K2 MAPDA MAPK9 MAPKAPK5 MARK2 MAST1 MATR3 MBD2 MBD4 MBIP MBTPS1 MCCC1 MCEE MCM3 MCM8 MCOLN3 MCU MECR MED1 MED16 MEIS1 MELK MEMO1 MET METAP1 METAP1D METTL16 METTL25B METTL26 METTL3 MFAP5 MFF MFSD12 MGAT5B MGST2 MIA3 MICOS10 MICU2 MIGA1 MIMS1 MINAR1 MINDY3 MINK1 MINPP1 MIPEP MIPOL1 MISO1 MITD1 MKI67 MKS1 MLF1 MLKL MLLT10 MMS19 MMUT MOK MORF4L2 MOSPD1 MPC1 MPDZ MPHOSPH8 MPI MPRIP MPV17 MPZL1 MRM2 MRNIP MRPL1 MRPL20 MRPL22 MRPL23 MRPL42 MRPL45 MRPL47 MRPL48 MRPL52 MRPL58 MRPS27 MRPS35 MRPS5 MRPS6 MRRF MSH5 MSL3 MSLN MST1R MTA3 MTAP MTCL1 MTERF3 MTERF4 MTHFD1 MTHFD1L MTHFSD MTIF2 MTM1 MTMR1 MTMR14 MTO1 MTRF1 MTRR MVK MYNN MYO19 MYO1B MYOF MYPN NAA15 NAA25 NABP1 NADK NAGPA NARS2 NASP NAT9 NBEAL1 NBPF9 NCAPD3 NCAPG NCAPG2 NCBP1 NCK1 NCOA2 NCSTN NDC1 NDC80 NDE1 NDRG1 NDRG2 NDUFA10 NDUFA5 NDUFAF1 NDUFAF5 NDUFAF6 NDUFAF7 NDUFS4 NECAP2 NEIL3 NEK3 NELFA NEMF NFKB1 NFU1 NFX1 NFXL1 NGLY1 NIBAN2 NID2 NIPA2 NKTR NME1 NMRAL1 NNT NOC3L NOL10 NOL8 NOM1 NOP16 NOP58 NOSIP NOXA1 NOXRED1 NPAT NPEPPS NPHP4 NPL NPLOC4 NPRL3 NPTN NQO1 NRDC NRIP3 NSD1 NSD2 NSFL1C NSMCE1 NSMCE2 NSMCE4A NSMF NSRP1 NSUN2 NSUN5 NT5C2 NT5C3B NT5DC1 NT5E NTPCR NUB1 NUBPL NUDCD3 NUDT13 NUDT7 NUDT9 NUMA1 NUP107 NUP133 NUP153 NUP155 NUP35 NUP42 NUP54 NUP58 NUP85 NUP88 NVL OASL OAT OBSCN OCA2 OCRL ODF2L OGA OGFOD1 OGT OPTN ORC5 OSBPL9 OSGEP OSTF1 OTUD5 OTUD6B OTUD7A OXCT1 OXSR1 P3H4 P4HA1 P4HA3 PABPC4 PACRGL PAFAH2 PALMD PAM PAM16 PAPOLA PARD3 PARN PARP8 PARPBP PATL1 PAXIP1 PBRM1 PC PCBD2 PCCA PCCB PCED1A PCGF6 PCID2 PCM1 PCMT1 PCSK4 PCYT2 PDCD10 PDCD11 PDCD2 PDCD6IP PDE8A PDE9A PDIA5 PDK1 PDLIM1 PDLIM7 PDXK PDZD11 PEA15 PEMT PEX1 PEX3 PEX5 PEX7 PFAS PFDN5 PFKFB2 PGPEP1 PHACTR4 PHF11 PHF20 PHF7 PHKB PHTF1 PHTF2 PIBF1 PICALM PIEZO2 PIGB PIGF PIGN PIGQ PIGT PIK3C3 PIKFYVE PIN1 PIP5K1A PITPNB PKP4 PLA2G15 PLA2G4A PLA2G6 PLAA PLAC8L1 PLCL2 PLD2 PLEK2 PLEKHA2 PLEKHM2 PLXNB1 PMM1 PMM2 PMPCB PMS1 POFUT1 POGLUT1 POLA1 POLB POLD1 POLD2 POLDIP3 POLG POLG2 POLL POLR1E POLR2E POLR3C POLR3H POMGNT1 POMZP3 POP5 POR POT1 PPA1 PPA2 PPARA PPHLN1 PPIE PPIL3 PPIP5K2 PPM1K PPP1CC PPP1R11 PPP1R12A PPP1R12B PPP1R21 PPP1R9A PPP2R1A PPP2R5C PPP3CC PPP4R1 PPP4R3A PQBP1 PRAF2 PRC1 PREP PRKAB1 PRKAG1 PRKCD PRKCI PRKCQ PRKD3 PRKRA PRMT1 PRMT2 PRMT3 PROS1 PROSER2 PRPF3 PRPF31 PRPF38B PRPF39 PRPF6 PRR11 PRR3 PRRC2B PRRC2C PSEN1 PSIP1 PSMC5 PSMD1 PSME4 PSMG2 PSPH PTBP1 PTBP2 PTCD2 PTCD3 PTGES PTGES3 PTGR2 PTPN11 PTPN12 PTPN2 PTPN3 PTPN4 PTPRN PUF60 PUM2 PWP1 PXK PXMP2 PXN PYGB PYROXD1 QDPR QTRT1 QTRT2 R3HDM1 RAB12 RAB2A RAB34 RAB3GAP1 RAB5A RABEPK RABGAP1 RABL2A RABL2B RACGAP1 RAD1 RAD18 RAD51 RAD51AP1 RAD51C RAD54B RALY RANBP3 RANGRF RARS2 RBBP4 RBIS RBKS RBL1 RBM10 RBM14 RBM22 RBM23 RBM25 RBM3 RBM39 RBM6 RBMX RBPMS RCBTB1 RCC1 RDX RECQL5 REEP3 REEP4 RELL2 REPS1 REV1 REX1BD REXO5 RFC1 RFC2 RFC5 RFNG RFWD3 RFXANK RGS12 RHBDD2 RHEBL1 RHOD RHOT2 RIC8B RIF1 RIMKLB RIMOC1 RINT1 RIOK1 RIOK3 RIPK1 RMDN1 RMND1 RMP64 RNASEK RNF10 RNF121 RNF149 RNF2 RNFT1 RNPEP RPAIN RPE RPF2 RPL7L1 RPRD1A RPS2 RPS27 RPS6KB1 RPS6KB2 RPS9 RPUSD4 RRAGB RRM1 RRN3 RRP12 RRP15 RRP1B RRP7A RSBN1L RSF1 RSPRY1 RSRC2 RTCA RTF2 RUFY1 RUVBL1 RWDD1 RWDD2B RXRB RYK SAE1 SAFB SAFB2 SAGE1 SANBR SAP18 SARNP SARS2 SART3 SAT1 SAT2 SAXO6 SCAF4 SCFD1 SCLT1 SCO2 SCYL1 SCYL2 SCYL3 SDHA SDHD SEC11A SEC13 SEC22B SEC23IP SEC24B SEC24D SEC61A2 SEC62 SEH1L SELENBP1 SEMA4F SENP1 SERF2 SERGEF SERPINB1 SESTD1 SETD4 SEZ6L2 SF1 SF3B1 SF3B3 SFXN2 SFXN4 SFXN5 SGCB SGCE SGO1 SH3GLB2 SH3KBP1 SH3RF1 SHISA5 SHLD2 SIRT1 SKA2 SLC12A3 SLC20A1 SLC22A5 SLC25A1 SLC25A12 SLC25A14 SLC25A24 SLC25A26 SLC25A39 SLC25A40 SLC25A42 SLC25A45 SLC29A2 SLC2A11 SLC2A8 SLC30A9 SLC35B3 SLC35D2 SLC37A3 SLC38A1 SLC38A2 SLC39A9 SLC3A2 SLC43A1 SLC5A6 SLC66A2 SLC66A3 SLC6A8 SLC6A9 SLC8B1 SLC9A8 SLCO4A1 SLF1 SLMAP SLTM SLU7 SLX9 SMAD2 SMAP1 SMARCC1 SMC1A SMC4 SMC5 SMC6 SMCHD1 SMG7 SMNDC1 SNAP23 SNAP25 SNF8 SNRNP70 SNRPA1 SNRPB SNRPG SNRPN SNTA1 SNTG2 SNU13 SNX1 SNX10 SNX13 SNX14 SNX17 SNX29 SNX6 SNX7 SOAT1 SON SORBS2 SORD SP100 SP140L SPART SPATA17 SPATS2 SPG7 SPIN1 SPINDOC SPRYD7 SPTAN1 SRBD1 SRD5A1 SRP54 SRP68 SRPK1 SRRM1 SRRT SRSF11 SRSF3 SRSF5 SRSF6 SRSF7 SSX2IP ST3GAL1 ST3GAL3 ST3GAL5 ST7L STAG1 STAMBPL1 STAT1 STAU1 STAU2 STIL STK11IP STK3 STK36 STK38 STK39 STK40 STN1 STOML1 STPG1 STRADA STRIP1 STRN3 STX16 STX2 STXBP1 STXBP5 SUCLG2 SUCO SUGCT SUGP2 SUMF1 SUPT16H SUPT20H SUPT5H SUPT6H SURF1 SURF6 SUZ12 SYCP2 SYNRG TAB3 TADA2A TAF15 TAF1B TAF1C TAF2 TAF6 TAMM41 TANGO2 TANK TAPBP TARBP1 TARS2 TASOR TASP1 TATDN1 TAX1BP1 TBC1D15 TBC1D22B TBC1D5 TBCE TBCEL TBL2 TBP TCERG1 TCF20 TCF25 TCFL5 TCOF1 TCTN1 TCTN2 TDP1 TDP2 TDRD9 TEP1 TERF1 TESC TESK1 TEX10 TEX30 TEX9 TFB1M TFE3 TFG TFPT TGDS THEM4 THNSL2 THOC5 THRAP3 THUMPD3 TIMCC TIMM17B TIMM50 TJAP1 TKFC TKT TLK1 TM2D1 TMBIM1 TMCO4 TMED3 TMEM11 TMEM131 TMEM14A TMEM161B TMEM165 TMEM179B TMEM18 TMEM214 TMEM219 TMEM234 TMEM237 TMEM38B TMEM39A TMEM41B TMEM45A TMEM50B TMEM62 TMEM68 TMX2 TMX3 TNFRSF1A TNPO3 TNRC6A TOM1 TOMM34 TOP1 TOP1MT TOP2B TOP3A TOP3B TOR1AIP2 TP53 TP53BP1 TPCN2 TPD52L2 TPR TPRA1 TPX2 TRA2A TRA2B TRAF3IP2 TRAFD1 TRAPPC10 TRAPPC4 TRAPPC8 TRIM3 TRIM33 TRIM37 TRIP12 TRIP4 TRIT1 TRMO TRMT13 TRMT6 TRNAU1AP TRNT1 TRPC4AP TSC1 TSEN2 TSLIG2 TSLIG3A TSNAX TSPO TSR1 TTC12 TTC13 TTC19 TTC21B TTC23 TTC27 TTC3 TTC33 TTC38 TTC7A TTC7B TTC9C TTL TUBG2 TUT7 TXNDC11 TXNL4A TXNRD1 TYW1 TYW3 UACA UBAC1 UBAC2 UBAP2 UBAP2L UBE2F UBE2G2 UBE2J2 UBE2V1 UBE3A UBE3C UBE3D UBLCP1 UBP1 UBR3 UBTF UBXN6 UCHL3 UCHL5 UEVLD UFC1 UGGT1 UGGT2 UGP2 UHRF2 UIMC1 UNC119B UPF3A UPK3B UPP1 UQCC1 UQCC2 UQCC6 UQCRC2 UROS USP10 USP15 USP24 USP25 USP37 USP39 USP47 USP48 USP7 USP8 UTP11 UTP18 UTP4 UTP6 UVRAG VAMP7 VAPB VCL VDAC2 VEGFA VEPH1 VEZF1 VEZT VHL VIPR2 VMA22 VPS13A VPS13B VPS33B VPS36 VPS41 VPS50 VPS51 VPS52 VPS53 VRK1 VRK3 VTI1B WARS1 WASHC2A WASHC2C WASHC3 WASHC4 WDR11 WDR19 WDR35 WDR36 WDR43 WDR44 WDR48 WDR70 WDR73 WDSUB1 WHAMM WNK1 WRNIP1 WSB1 XPA XPC XPNPEP1 XPNPEP3 XPO1 XPO6 XRCC5 YAF2 YARS1 YBEY YIF1A YIPF3 YIPF6 YLPM1 YPEL3 YTHDC1 ZC3H11A ZC3H7A ZDHHC7 ZFAND1 ZFAND2B ZFP69B ZFPL1 ZFR ZFX ZFYVE16 ZFYVE27 ZHX2 ZKSCAN1 ZKSCAN5 ZMPSTE24 ZMYM5 ZNF101 ZNF138 ZNF142 ZNF148 ZNF202 ZNF212 ZNF225 ZNF23 ZNF260 ZNF267 ZNF277 ZNF280D ZNF304 ZNF317 ZNF326 ZNF333 ZNF354A ZNF397 ZNF44 ZNF512 ZNF544 ZNF558 ZNF561 ZNF627 ZNF680 ZNF692 ZNF707 ZNF789 ZNG1A ZNG1E ZNHIT1 ZNHIT3 ZSWIM7 ZWILCH
